Paper: PMC6776747
Source: Rummagene, which extracts columns of genes from supplementary tables. Genes are given as human symbols even where the study used another organism, and not in the table's order.

Column: CNS-25-1195.nxml--Gene
Caption: change vs control. Primer sequences used for the inflammatory cytokines are listed in Table **1**  Primer sequences used for real‐time polymerase chain reactionGAPDHiNOSTNF‐aIL‐1βTGF‐B1TGF‐BR2BMP2BMP7MYCDUSP2PTPN7NFATC1MAP4K1
Genes (8): NFATC1, BMP7, PTPN7, MAP4K1, GAPDH, MYC, BMP2, DUSP2
